Paper: PMC3638713 (part 21 of 31)
Gene lists read by software from the paper's tables and supplementary files (Rummagene). Names were converted to human gene symbols, whatever the organism studied; row order is not kept.

Column: OTT-6-447-S4.xml.xls-t-test_p-value_threshold_0_05-Unnamed_30
Caption: Health. The fold changes of genes that were upregulated in cancer are also reported (**Supplementary Table 4**)  The fold change of genes that were upregulated in cancer
Genes (1395): RPL28, CYTIP, ACP5, MUTYH, SQLE, TFEC, ARF5, DDX3X, VPS16, ATP6V0A2, CYCS, RPN1, MAP3K7, CNKSR1, MCL1, ERGIC3, TRAFD1, EVI2A, SLC1A4, FDPS, STX6, EBNA1BP2, ENSA, TIMM17B, MAPK1, SLC35A3, APH1A, B3GALT6, HMGN1, SAP30, XPNPEP1, NCAPH, AP1B1, CDK8, GABBR1, ATXN2L, G3BP2, CCT3, SAE1, PRORP, CAPG, RAB8A, HLA-DRA, HNRNPR, PCMT1, TUBB, MALT1, NCSTN, SUZ12, PRRG2, RFC5, INPP4B, TARDBP, NIPA2, CHEK1, YIPF1, SIK1, MYBL2, CDR2, THBS1, TRAPPC3, KIF23, OCLN, DHPS, VHL, PHF23, GCH1, ADAR, ARL3, HCLS1, TOPBP1, ACOT8, CDS2, H2BC5, NSF, RAD51, PSMD2, COPB2, CLDN7, PSMD11, H2AZ1, TIMELESS, CNPY3, TP53BP1, NSD2, LY86, PDCD10, RAB5A, STIP1, BCKDK, RPL17, CAND1, MOSPD1, POLQ, KDM2A, ELF3, RFC2, HLA-DQB1, PIP5K1A, TOP1, ANP32E, PDXDC1, SLC75A1, UCK2, SMARCA4, DYNLT1, SS18, RNF19B, CXCL9, DPCD, PRRC2C, DAP, CSTF3, ZMYM4, CTSV, ZNF710, CFL1, AIM2, PRCC, JARID2, ZMYND8, RIPK2, ACBD3, MTG1, TRAM1, PPP2R1A, PSMF1, LRRC41, LMAN2, UTP25, RBM12, SEPTIN6, PPP4C, MAP7, STXBP2, UBE2V1, TMEM106C, BZW1, PPA2, PLPP2, SEC24D, C1QTNF3, RNF113A, PHTF1, AKT1, SMARCA5, KIF14, BAX, CLEC12A, HERC4, MARCKSL1, HMMR, DGUOK, DCTN5, SCYL3, GNB1, ATP6V0B, CDK7, CD3G, RGS1, HSPA1B, MINPP1, LAMP2, SLC4A2, TTK, PSMB4, SERP1, UBE2L6, TOR1B, CLK2, SUMO1, SNRPB, NONO, PAXIP1, NME4, RAB27A, CCNB2, RFX5, COX6B1, ELAVL1, CD37, OTUB1, LRRFIP1, CTSH, LYPLA2, ACTR3, MSMO1, RPS24, MTF2, B4GALT4, RMND5A, ANAPC15, APEX2, GBP1, CENPA, GANAB, XPO6, SEMA4D, EIF4A3, ACTG1, NECTIN2, ADGRE2, DHX8, NDC80, METTL13, LIG1, SLC4A8, RABIF, PSME2, VCAN, KHDRBS1, VGLL4, TXNL4A, TUBA1C, KRT8, SLC25A17, RPL39L, ABCF1, MRPL12, BUB1B, CD300A, ATP6AP2, ZNF146, CUL4B, PSMA7, SMCHD1, DLGAP5, EIF2S2, ITGA4, POLR2C, GRK6, DKC1, ECE1, ECD, TAP1, HMG20B, SLBP, UBE2I, TMEM41B, LSM4, VPS72, SELENOI, RUVBL1, RHEB, API5, ZC3H12D, DHX15, SRSF9, SRSF7, DXO, RFC4, NDUFS2, HLA-A, SLC35A2, WDHD1, KDM1A, PPIL4, IER3IP1, HSPD1, MBOAT7, BCL10, ARID1A, SRPRA, KDELR1, POLR2J2, HSPA8, MDK, SLC2A14, HDAC1, NCOA3, PAICS, MCM4, TMEM183A, TGIF1, MAPRE1, FLOT1, VPS52, PGK1, TMEM147, PRKCZ, EIF4E, KCNAB2, AMACR, RNF24, EXO1, RBBP6, ALCAM, YIF1B, TMEM131, MPP7, KIAA0586, CD72, VARS1, H2AC6, PPP2CA, CHUK, EFNA3, RPL5, ATP6V1A, ITGB2, NUTF2, CREBZF, MRPL9, HMGB3, BUB3, HSPE1, CBFB, NUP210, ARHGEF11, ARF4, GSTO1, BBLN, ABI2, SYNRG, CCT2, CLN3, ARF3, TOP6BL, XPOT, B4GALT3, DNAJC16, PYCR1, TRIP13, NUP205, PLXNA3, E2F3, H2BC21, KRT18, MTRR, PATZ1, PKP3, SPINT1, IPO9, PRDM2, EPCAM, GPR183, ERH, DPM1, LAMP3, BRMS1, MCRS1, MPC2, CTSD, COG2, GINS1, CREM, HAX1, TIMM17A, SSR1, REL, CHD4, PTPA, PPIB, ARL1, SMC4, CXCR4, ARF6, LPXN, ISG20L2, PSMD1, KDM6A, HLA-DRB1, FBXO28, GLA, TXNDC9, CSK, TRIM3, MGRN1, YAF2, AREL1, ATF6, CACYBP, EVPL, TXN, VDR, ALG8, GTF2A2, SYNGR2, MPDU1, PRDX4, CDK5R1, COG7, IDI1, LILRB4, CLCN2, HNRNPF, PFN1, RUNX1, GFER, ATOX1, JMJD6, BCL2L11, SLC11A1, SEPHS2, HLA-DRB3, COX8A, BCL2A1, REPS2, DMXL2, SLCO2B1, SAMSN1, CDH1, HTATIP2, CCSER2, FTSJ1, SLC16A3, HOPX, WIPF1, SETD6, RBL1, PTP4A1, DDX23, IARS1, PPAT, CD74, ARHGEF16, NIPSNAP1, RNF44, FBXO21, RPP40, LPCAT1, RNF187, EP400, CDC50B, SPATA2, TUFT1, RAD54L, TROAP, SFPQ, PROM2, TASOR, ENO1, FARSA, GDI1, PPRC1, SF3B4, TIMP1, SRP9, SPP1, NOP2, CETN2, C2CD3, SEC23B, ARHGAP32, SRSF10, HNRNPAB, SRGAP2, DDX21, ADO, PEX13, YWHAH, ELK1, RBM14, TTI1, SEPTIN9, RGL2, EIF2S1, TPM4, DDX39A, STAU1, GAMT, MPHOSPH9, TM9SF1, PAFAH2, POSTN, HGS, PHKG2, SLC25A44, PLA2G7, WEE1, FN1, ABHD3, XIAP, SLC44A4, ARPC5, PTPN1, COA1, TUBB3, RBBP4, ERI3, LMNB1, SEC61B, KNOP1, RPA3, NADK, NFS1, SUMO4, AHCY, CAPN15, PRDX2, CD24, PNP, PTBP3, SMC1A, CACNB1, CNPY2, IRF7, EME2, PPIA, FGFR3, UBFD1, CDC45, PSMD12, HLA-DRB4, MSR1, CSTF2, GATA3, RUVBL2, KIFAP3, TMEM135, METTL1, FXYD3, ATP2A2, MLF2, TTC39A, ZMPSTE24, TRIM26, GGH, ESYT2, GOT1, ITPA, RBM8A, SRP72, ZC3H11A, FANCI, H2BC11, MIER1, ACSL3, EZR, CSTF1, PSMD10, RIT1, PMF1, SNRPE, BRD2, CENPF, MRPS14, EEIG1, BRSK1, SLC31A1, UTP18, PABPC1, EOLA2, CKS2, SLC7A5, IVNS1ABP, PALLD, MGA, COL1A2, POLR1G, GMFB, JADE3, KIF2A, IQCK, TFRC, TRNT1, SETDB1, AP1G2, GUK1, SERPINE1, NR2F6, MAZ, BUB1, HNRNPU, ITPR3, BCL9, MEN1, CLDN3, PSMB3, ATP6V1F, APOC1, SS18L1, SRD5A1, HOXC11, TBC1D8, RALY, CEP350, MTDH, IGSF3, PASK, RAD51AP1, IDE, CCP110, MKS1, TLE3, ABCD3, PDIA4, NUP58, SRSF2, CXCL10, SRP19, PPT1, PRKAB1, ST14, ZNF101, GSPT1, BIRC5, SEC24A, PDCD6, H2AX, CAPN1, PSMC4, TMED3, ID2, CTDP1, TIMCC, COL10A1, LCP1, CD300LF, ADAM8, WAPL, HAPSTR1, ITGB7, PPID, E2F1, ZNF467, ELOB, SLC25A14, RNASEH2A, MTHFD2, ME2, HLA-DMB, VAC14, EIF4A2, EPHA1, PEDS1, ADAM19, HEATR3, LACTB, GABPB1, RNF114, ALMS1, ACP2, TTLL12, PLK1, PCGF3, TRIM33, H2BC9, PAFAH1B3, LILRA6, GRSF1, EXOSC9, TYMS, EEF1E1, MSH6, LSM7, NOLC1, CTNND1, KDM5B, LRBA, PRSS8, GALE, MAD2L1, RRM2, CYB5R1, VRK2, MAST2, DNAJA4, PPP3R1, GMPS, PDAP1, TNFAIP1, RAB11A, KMO, AK2, GTF3C2, SLC39A4, NDUFB3, ADAM28, YIPF6, TGIF2, ZNF282, ZWINT, COL1A1, POLR2J, CCT7, ANAPC10, RPL37A, FYB1, PAIP1, SRPK2, LARP4, PLAU, SEC16A, RAD1, STMN1, LUC7L, ESPL1, PREPL, AXIN1, PI4KA, ZNF200, PPIF, ACOT7, RPS6KA1, UBAP2L, CORO2A, COX17, MACROH2A1, GLRX3, FOXM1, MUC1, TUBA4A, MORF4L2, AKR1A1, NIPBL, RAB3A, FAAH, MMACHC, SRSF3, TMED2, HK1, NSUN5, SMYD2, FUBP1, HES1, ADAM12, CSNK1D, GEMIN7, LMAN1, KIF20B, NUP153, PANX1, PSMA3, GORASP2, SDF2, SPATS2, PKM, CALR, MFN1, UBE2C, BCL2L1, KCNK1, PIGF, FTH1, ARHGEF18, CRABP2, MCM3, MGAT2, STIL, SLC7A8, PPP1CA, HNRNPA2B1, CTBP2, TUBA3D, PPP1R8, POT1, BST2, CD86, MSI2, SYT17, ALG3, LSM3, IRAK1, DLG3, AGA, EIF6, KHDC4, SLC39A7, ISG20, WDR45B, TNFAIP3, POLR2H, OLR1, SUSD6, RANBP9, MED14, PIK3R2, PPM1H, TMEM97, CCT6A, MAP3K9, PLAUR, VAMP8, DHX9, SIPA1L3, TRIM27, SLC12A2, APLP2, SPINT2, CASP3, PSMA5, BRCA1, NECAB3, COQ2, CDS1, TMCO1, PUDP, GSS, HMGA1, ARF1, KYNU, ELMOD2, IRF9, NCOA6, PRPF40A, SRGN, CDK2, YARS1, CENPL, PAQR4, BYSL, UBE2K, PPIH, ZBED4, FCGR3A, CTSZ, CENPE, CSNK2B, SNRPF, DBF4, ATP6V0C, PSMD14, HLA-DPB1, ARHGAP8, ARHGDIB, FGD6, MXRA5, SIGLEC10, UBD, EIF2B5, CD9, SCO2, BASP1, P2RX4, PSMA1, NEK2, MCM2, LDLRAD4, SNX25, SNRPA1, ARL6IP1, GM2A, RAP1GDS1, APRT, SSR2, USP32, CNIH1, BHLHE40, STAM2, FEN1, TPX2, GDE1, GPD2, CLEC11A, LCP2, IFT70A, PARN, RGS16, SOX4, NAMPT, DTYMK, SMN1, EXD2, UMPS, AZIN1, CLDN4, PFN2, UBE2A, IFT27, PIGX, CIB1, PRR5-ARHGAP8, RNPS1, PHC2, ILF3, CDK4, RPS9, RNPEP, PAK4, HECTD4, TOX3, CANX, ACAP2, SDS, IFI30, SLC7A7, CYP27B1, E2F6, CASP2, MMP9, KATNIP, SMARCD2, TIPRL, FUT8, ZNF217, PIGA, GLO1, GTSE1, CDK2AP2, UBE2D1, MOB1A, METTL6, MELK, PRB1, SPDEF, EPRS1, CHTOP, MLH1, TMED9, RNGTT, XPO1, NOL7, NUDT21, LAPTM5, MRPL3, SHMT2, MT-CO2, BANF1, EFNA1, ABCF2, MYCBP, PHTF2, COX5A, CTPS1, UBE2D3, NCBP1, BAMBI, S100P, LILRB3, CHD2, EOLA1, PTPN12, VMP1, MDC1, MED8, NOL3, LLGL2, TAPBP, ORC2, CDKN3, MNX1, PSMB5, OIP5, SLC11A2, ILF2, LSM2, XBP1, SH2D2A, NFKBIE, CRLF3, NOCT, MKI67, ANK3, LARP4B, TPI1, HSP90AA1, ATP5MF, BIK, ATP6AP1, CCNE1, DRAP1, GPSM2, SUCO, OVOL2, CD46, TIMM10, VDAC1, SOD2, MTX1, JTB, PTP4A3, SCAMP3, TRRAP, TAF1B, H3C10, TDG, CCNL1, TAF5L, LYSET, MRPS12, MORC2, HMGB2, LYZ, NOP16, PTMA, SPATA2L, SEL1L, HSBP1, FAP, DDX52, ERI2, TNFSF12-TNFSF13, DEDD, COPA, PTBP1, MYO6, GGA1, KDM4B, ADNP, PRP4K, SMC2, SNRPD1, TRIM24, HLA-DPA1, SLC25A24, RARS1, PSMC2, RFC3, RHOC, TAF4, SULF1, SLA, POLD4, BAIAP2, RAP2B, PHF21A, PARP1, RCN2, PCLAF, COQ7, SEC23IP, YIF1A, IRF6, B3GAT3, HNRNPC, EPPK1, PAK2, TBL2, TGM2, NCAPD2, BARD1, SPAG5, POLR2D, VOPP1, CSNK2A1, USP10, SCCPDH, TXNRD1, SLC2A3, NDUFC1, CERS6, MAT2A, FCGR3B, NPRL3, MOB4, CTSS, HLTF, NME3, UBE3A, ADAM9, TARBP1, CLTC, GAPDH, H2AC19, TNFSF4, PNO1, KPNA1, SCAMP4, TMPO, LGALS8, DDOST, AP2S1, LRPPRC, ZFP69, UBE2S, PCNA, PPP1R11, CDR2L, KIF3C, PTGES3, CHST15, CYB561, AKAP8, ITGB3BP, NAPG, UFD1, LAPTM4B, SNRPG, ARPC4, ZSCAN9, PDK3, BCAS1, DNAL4, STAMBP, AP1S3, SRP54, SSX2IP, AP1S1, CDC20, ATG5, XRCC5, CAPZA1, CNOT9, EFCAB14, ZNF207, RBM4, CDH11, PDCD11, ARHGDIA, PNN, ARPC3, UBE2D2, CCNA2, DDB1, CLEC7A, SSRP1, ENTPD1, STX3, NBN, MOGS, SYNCRIP, KPNA2, BSCL2, PSD4, C1QBP, HPRT1, MISP, SLC6A8, MTX2, DUS4L, WARS1, THOC2, LPAR2, CIAPIN1, NEU1, TOMM40, VPS37C, ADAM10, TCF12, SLC9A1, LILRB1, SLC25A5, OSER1, CSE1L, BGN, PRKDC, APOBEC3B, DNAJA1, OSBPL2, ATPAF2, TOMM34, HMGCR, MRPL49, RAE1, IFT25, PRDX1, EDRF1, PTK6, SGK1, PHKA1, PBX1, PTPRF, H2BC12, HNRNPA3, GADD45B, KIF3B, CKAP5, TBCE, MDH2, NUP62, CAMSAP2, IDH2, AAGAB, SLC3A2, POLR2J3, H2BC12L, QSOX1, MCM6, DNAJC9, MAPKAPK2, SLC20A1, FOXK2, RGS10, CTSB, IDO1, KDM4A, EPG5, RAB11FIP3, PSMB2, IL18, PPP3CB, EBP, ITGAX, PPP2R5C, CDC42SE2, MPHOSPH6, AKAP17A, ORC5, BRCC3, BLM, SMG7, MEF2D, RAC3, TRA2B, DCLRE1A, CDYL, CCNF, TOM1L1, B4GALT1, AIMP2, MST1R, FBXO46, PRPF4, TYMP, PRRT3, CTAGE9, DENND1B, PRPS1, LTAP1, MVK, AMPD3, SKIC2, TFAP2A, GPR65, CD84, URB2, SEC13, PPM1A, NDUFAB1, PEDS1-UBE2V1, MCFD2, HDGF, UGDH, CALU, DDX27, TAF11, FLAD1, SAT1, YWHAZ, VRK1, POP7, FPR3, COMP, ATP6V0E2, PSRC1, TPMT, HLA-DRB5, UBE3C, MAPK13, PHC3, PPP1R2, AURKA, GGCX, ACP1, VEGFA, POLR2G, SMARCB1, MAGED2, DPM2, ACTL6A, RANGAP1, AURKB, URI1, ELOA, FAM20B, DNMT1, REEP5, TP53I11, RUSC1, MPV17, MAP1LC3B, RANBP1, COIL, UBE2L3, CHAF1B, TBCB, BBC3, POLE2, DLGAP4, PATJ, CCNE2, GPR137B, MARCHF6, MYCL, PSMA6, NOP56, NEMP1, PKMYT1, CCT5, CD83, UBXN4, CCR5, PRPS2, TNFSF13, ZNF107, GBA1, DNAJB1, RING1, ZNF765, CYP51A1, TUBB4B, SMS, OVGP1, NFATC2IP, HSPA5, KIF2C, TRIM14, RAB4A, LRRC15, TUBGCP2, MBD4, ADORA3, SLC25A13, TBCC, TMBIM6, MARK2, DSP, TMC6, GNPTAB, ABCE1, MKRN1, PGAM1, CYTH2, MCCC2, RASSF7, GGPS1, FIBP, TUBA1B, RPS6KB2, GNL3L, ABHD2, TK1, BATF, KIFC1, DR1, RAB1A, HSP90AB1, PRPF3, TIAL1, RPE, ENTREP3, PTTG1, PDIA3, FBP1, COPE, KIF11, GNAI3, SRPK1, HNRNPK, INHBA, CBX3, MYD88, SSBP1, P4HB, PLEKHA6, H2AC18, DNAJA3, SLC33A1, RPN2, POLA2, TRAF3, CLP1, DDX18, F12, RNF103, CD53, CPSF6, ADRM1, RAN, SUGP2, HLA-DQA1, ALDOA, STAT1, RCC1, SLC2A1, DAP3, UBE2N, TRAF4, DNAJB6, GTF3C1, KNTC1, HAUS5, SGPL1, STK17A, PSAP, KIAA0753, SART3, SNRPC, PIGO, KIF22, PRPF19, CAMSAP3, GRN, CCNB1, HM13, RGS19, FCGR2A, LST1, WDR1, USP15, FOXA1, RNF40, ERBB3, SPTSSA, AGR2, PPP5C, CASKIN1, HMGN2, PCGF2, DRC4, HSPA1A, CIT, SDHC, TM9SF2

Column: OTT-6-447-S4.xml.xls-t-test_p-value_threshold_0_05-Unnamed_44
Caption: Health. The fold changes of genes that were upregulated in cancer are also reported (**Supplementary Table 4**)  The fold change of genes that were upregulated in cancer
Genes (1883): ITGA1, TKT, WNT3, NOX4, CPNE1, FBXO9, BMPR2, ATG12, CREM, FASTKD4, SLC52A2, POLE, IDE, TAPT1, DAB2, BIRC5, IQSEC1, EPHB4, MRPL50, PES1, CAPZA2, YTHDC1, TRIM29, FAM53C, WWTR1, ZBTB44, CHD4, ZFP41, ORAI2, KLHL42, CYP2R1, MYRF, FKBP4, NBN, TM7SF2, U2AF1, RCC1L, ZNF638, IGFBP7, RNASEH1, PPIG, DONSON, ANOS1, SLC7A11, POLA2, GLCE, RUNX1, LAMP1, NFXL1, NBPF11, TRIO, TSLIG3A, SDC1, OTUD6B, AGTRAP, SKIL, HSP90AB1, SELENOH, CHST3, CD248, ATP9B, VSTM4, HYAL2, MTHFD1L, METTL22, WDR45B, CHEK1, DOCK5, WWC1, THADA, KHSRP, MCM10, EIF5B, PGP, PLXNA1, GALK2, TAF1B, NUFIP1, DYM, ZMYM5, NDUFA11, ACTR3B, VEGFA, RBM15, CYB561, PDLIM7, BCL2L14, RAB29, PRKDC, TARDBP, FERRY3, DAG1, CRTAP, R3HDM1, FLT1, TTL, TRIP12, MLKL, ARPC5L, BYSL, CAV2, RSPO1, MFHAS1, FBXW2, ICE1, ETV3, CTNNB1, RESF1, DUSP10, STOM, LYLDT1, CRAMP1, TBC1D30, EXOC4, OBSL1, USP40, CIC, LTBP3, ISG20L2, BMAL2, CAPS2, DHX30, CLASP2, IL17F, COL28A1, CACNA1D, FAP, S100A12, UBASH3B, SERPINE2, NDE1, IFITM3, ART3, HSD17B1, TMTC1, CPSF3, RANGAP1, ZNF800, ADAM17, HES6, PARP6, ATAD2, MSI2, GUCA1B, S100A9, IP6K1, MFGE8, DEFB106B, MFRP, ZNF503, PWP1, RALGDS, WNT5A, GPRC5B, MYOCD, ECT2, PRKCA, MLNR, SLFN5, EIF3A, DIAPH3, KICS2, FUS, SLC39A13, RWDD2A, TRRAP, FNIP1, CDH11, ZNF263, NUS1, POGK, BRD9, DEFB114, SPIDR, ZW10, LRCH1, TTC6, SPNS2, ALS2, METTL13, HFE, NANP, ENAH, VARS1, USP36, RIN3, PSD, PDZK1IP1, LSAMP, PUS10, PLGLB1, SLC25A14, IFNAR1, RNF26, UGGT2, NFATC3, BLOC1S3, SPATA6L, AKAP10, CCDC136, ACTG2, PBRM1, TREM1, SMIM8, SFTPB, NDUFB4, DDX51, COG4, MAP1S, HBS1L, TGFB2, PSPH, PRPF3, DNAAF4, PLEKHA2, MAP3K7, SAP30, ANGPTL2, BRD8, LMCD1, NUCLEOLIN, MMP10, TCP11L2, BLVRA, MUC5AC, SEL1L3, MTFR2, AARS1, INTS3, MACF1, SLC30A6, TTLL4, CLPB, GYPB, ATAD5, DIP2A, SPON2, GPX8, SFPQ, TBC1D22B, CCT6A, USP34, SLC4A11, CAPN10, HERC4, CLCN4, AGT, RECQL, BRCA2, SLC7A5, CDCA3, NBPF3, SLC27A5, TOPBP1, ZNF449, TM7SF3, OCIAD1, SIPA1, CYP2A6, UROD, PPP3CB, EXOSC3, PERP, TNFRSF12A, DBF4, TTC29, VPS54, ARL5B, CDR2L, ANKRD10, CTPS2, VWF, IRAK4, SLC22A3, VCAN, KIF6, ADAT1, ZPBP2, LBR, SNCAIP, THSD7A, PSMB1, SLC19A1, DEPP1, PLAGL2, NNMT, G2E3, SHH, RBIS, BUB3, ITGAV, RAD54B, MEF2D, CCDC59, STXBP6, E2F1, USP14, NUDCD2, ABCA13, PRRC2C, MZT1, IL4I1, FAM20C, PLA1A, UBAC2, TUFT1, DCAF10, SLC19A2, RNF207, FKBP10, ORC1, TMEM39A, MYO10, SCAF11, PRELP, COQ10A, RPUSD4, SGO1, WAPL, TIGD7, UBE2R2, FHIP2A, BEST3, HNRNPH3, SLIT3, ALCAM, ZNF430, ZNF670, HYDIN, LOXL1, LARGE2, SRP54, FAM89A, ASNSD1, CENPF, DDB1, NUAK1, TMEM63A, ATAT1, LUC7L2, ASXL1, EGR2, DLGAP4, ITGA9, RNF114, CTRC, TSPAN18, INTS8, P3H1, DYNC1H1, ST3GAL2, RBM25, MCF2L, ARFGEF3, PTPN11, CEP43, NDST2, NAT10, MORC2, USP6NL, ARAP3, PLEKHA8, SPINK4, CUL4B, PIK3R3, MMP2, ARPP21, GTF3C5, THY1, ZDHHC11, GTF3A, RICTOR, KRI1, UNC5CL, MLLT11, MACC1, PLEKHG2, ARHGEF28, ILF3, NXF3, TMX3, HUWE1, CSGALNACT1, CDADC1, ZPR1, TRNT1, ZNF26, C2CD2, AURKA, NOMO3, DMBT1, CCDC34, TRIM16, FJX1, SPX, KRT7, ANKIB1, TRIM8, ID2, HNRNPD, RINT1, MRPL51, OR2L2, RBBP7, RECQL5, ATP10B, PPP1R12A, CREB5, YBX3, NSUN7, HJURP, SEC16A, WIPI2, AMOTL2, PREX2, JAG2, POLR2J2, TRIM56, ZMYND11, FGFR4, GIGYF2, ASAP1, ABLIM2, PTGDS, ZBTB20, ZNF251, STX7, PRDM11, GABRE, GPR20, CKAP2L, CLIP1, SASS6, ALKBH3, ENTR1, TRMT2B, TGFBRAP1, XPO5, XPNPEP3, RPA1, CSRP2, GALNT4, CBLB, STIL, CNTNAP2, PSPC1, ZBED6, LYNX1, BAG3, PSMB7, SMARCC1, RPS6KB1, RNPS1, FANCI, NUP205, PLSCR3, SLC2A14, TTF1, YARS2, ARLN, CADPS, COL1A1, MTDH, RBMX, PDRG1, DHFR, UBAP2, CCDC146, MED17, BRCC3, EIF3CL, NCOR2, ASH1L, TP53BP1, HMGB1, ANAPC4, TAS2R10, ESPNL, ATP6V1E2, CHSY1, LAMC1, HSD17B7, UPB1, COL11A1, SCRIB, YAP1, NBPF12, FDXACB1, WDR5, POLR1D, FPR1, COPA, TRIM2, GDI1, RRP7A, AKIP1, PALB2, FANCD2, RASEF, C6orf132, BRCA1, GFM1, SLC15A4, PTGES, OSBPL8, UBXN7, MALT1, HDAC4, ANKRD1, ANAPC13, ANXA3, TMSB15A, MEOX1, DDX19B, EVA1A, ADAM15, USP6, MAGED2, LRRC10B, NBPF1, TEAD4, PSMC3IP, PLGLB2, CCDC150, CEP152, NPAS3, FGR, KDM2A, HNRNPLL, TMEM9, KIF20A, CDCA8, CDC123, GXYLT1, PHIP, SERPINB5, SORCS2, STC2, TIMP3, RHEB, DKC1, H2AX, PPP1R14B, PDCD11, DDX11, PIK3C2A, TAGAP, GGCT, MSH5, CD55, CENPN, ZBP1, PLXNA3, CDC16, SLC2A12, CASK, MCM9, CTLA4, PTK2, CDC25B, NCOA7, SLC6A14, UEVLD, ALDOB, NUMBL, PABIR2, AGAP4, WASF1, ZNF500, ZC3HAV1, RAB23, RGS5, IPO7, CNN2, PTGS2, PHF20L1, PDE1C, BLID, USP11, ROBO4, THUMPD2, OTULIN, INVS, RASL10A, CYP27B1, FAM219A, TELO2, TNKS2, ARVCF, STK10, KCNK6, PF4, FDFT1, GNS, NEK2, ZNF277, RBM10, FLRT2, SLC39A3, CSNK1G2, BUB1B, SLC29A1, SESTD1, PXDC1, ZCCHC7, PAOX, DYNC2LI1, LIPG, CD70, ZC3H11A, CD53, GREM1, ADGRL4, CD82, ACAD9, CDC6, METTL26, NFIB, NR1D1, THUMPD3, SPATA45, SMOX, CCN1, EPCIP, ANAPC5, MYOM3, ZNF329, CDH3, FRS2, HEATR1, PSME4, LUC7L, HIPK2, UBE3A, TMF1, ZWILCH, NATD1, SPP1, GLT1D1, DDX19A, PLEKHS1, REG4, POC1A, UNC93A, RCBTB1, TAGLN, CDV3, TIMELESS, IFITM2, TUBB2B, ODC1, IKZF4, HIVEP2, TRIOBP, CSF3R, KCTD20, PHF10, COL5A1, C1R, LPCAT1, NPR1, ZAN, PROK2, CSRNP2, CSRNP1, CASKIN1, MCM7, PSAT1, HNRNPC, FBXO45, ATAD3B, ACD, HDAC9, KRT17, NRGN, CD44, PDS5B, NFIX, METAP1D, AP3M1, TGFB1I1, WFDC1, CDCP1, CORO1C, CEP350, RIF1, ANAPC1, SURF4, CHST12, RUBCNL, TNRC18, GJC1, APLNR, HAUS6, ZMYND19, SP5, CEBPB, ZNF76, DGKE, PLS3, SUN1, CBX4, GATA3, CFB, BMS1, WARS1, SLF2, E2F6, SMURF1, TRIM44, CD46, NEK3, CCDC81, COMMD10, PCDH17, CPAP, MCM4, DIP2C, HNRNPK, RCN1, IFT22, LRTM2, PAFAH1B2, PIEZO1, E2F3, CUL7, POLR1F, ZYX, TMEM245, IL1RN, PTPMT1, KLC1, SPTAN1, APTX, TMEM92, CEP89, ZC3H7A, SOD2, UPF1, MSANTD3, ITGB1BP1, PTBP1, CYB5R2, ATRX, SYNCRIP, ANKS6, DNAH14, ABCC10, GPAA1, GAP43, KLHL7, DIMT1, SACK1H, ACBD6, NRTN, EGFL7, NOLC1, CCDC38, NNT, TMEFF2, C2CD4A, PHLDA1, RPN2, MYH10, RGS16, CAMSAP1, PRRC2B, INTS5, PELO, SLC11A1, SKA1, KCTD7, HTRA1, CRH, PDPN, CNN1, EIF3C, MR1, TSPYL2, CHEK2, ACTN1, RC3H2, RIBC1, SLC12A7, ADAM22, DNAJC10, SGSH, VPS29, PTPRG, LPAR2, BACE1, RNF43, PHC2, RTTN, FANCG, ALG9, TTBK2, BCL11B, RAB11FIP4, REXO4, TEX15, ARHGEF7, TTC9, TJP2, UBAP2L, SHCBP1, SP2, VGLL4, PRG2, EFCAB11, RBCK1, ZFAND6, TNS1, POGZ, LARP4, L3HYPDH, FLNA, JMJD6, TBL1Y, MAFF, PRPF4, E2F7, MSLN, IPO5, NUP50, CHDH, BUD31, NEXN, SAPCD1, UBE2V1, CEP55, MKX, RABGEF1, TMCC1, RBPMS, ELK4, HYAL1, PLOD1, SIVA1, C1GALT1, ZNF519, GEMIN5, PECAM1, TYW5, DNM1, WHR1, TLCD5, PLN, MYCBP2, SOX9, XPO4, ZNF446, CD34, CYRIB, CAMKMT, CMIP, TAF1C, XPOT, PAPPA2, RYK, CASP2, MMD, KMT2A, STARD13, CHPF2, ZFAND5, SMARCA4, CXCL16, TMEM248, STC1, TMEM41A, PSMG3, ADAM12, GTPBP4, ERAP2, HIBADH, MRPS31, BTG3, CSTF3, PGC, BLOC1S5, PFKFB1, POM121C, NCAPD2, TMOD4, ARID4B, THBD, CENPW, SNCG, PPP2R5C, XPO1, ARMCX3, CD109, SIK1, SEPTIN4, EVC2, CDCA7L, ACAT1, KCNA1, TBC1D1, ADAR, MKI67, SNRK, NEXMIF, CAND1, RANBP2, MED1, PCDH20, PPM1H, P4HA1, SIN3B, PTGER3, MED28, SENP5, BCLAF1, MAP3K20, ZFYVE16, ZNF81, JMJD7, AURKB, TNFAIP1, STAU1, PHF14, PRSS22, S100A11, CENPA, THRA, GCN1, SLC16A4, FBXL3, TIAL1, POM121, PHRF1, NBEAL2, TRIM33, EMID1, RC3H1, SYMPK, TSPAN9, URB1, ITGB8, ERCC5, IGF2R, EIF4G2, FAM228A, PABPC1L, NOMO2, WRAP73, NANOS1, RNF213, KCNK10, MROH1, PSMD4, DIS3, COL5A2, ZNF182, IL33R, RTEL1, GHRHR, EFEMP2, AP1M1, SQSTM1, BBX, C1QTNF5, DGKZ, OGFOD1, NEDD1, FDXR, MZT2A, SREK1IP1, KPNB1, COPS2, ZBTB41, TGS1, PYCR2, PIGG, STRIP2, VEZT, FZD4, RFLNB, HABP4, MCL1, MAP10, TNFRSF10A, PCLAF, U2SURP, PIGM, TUBB6, GRIN2D, GTF2I, FKBP6, KCNJ15, CXXC5, PTPN14, KIAA0930, TMC5, PITPNC1, TNC, TUBB1, ASCL2, CLDN11, CENPI, DAXX, ABCC1, NOL8, NHS, NOP56, DESI2, TMEM185B, SFT2D1, CREBZF, PRR11, NFIL3, PA2G4, CDK12, FGD5, NCOA3, NFE2L3, SEMA4C, RPS6KA2, KNL1, SH3RF3, TRAF5, G0S2, DIDO1, PLXND1, FASN, XPNPEP1, MIB1, MATCAP2, ARHGAP1, IMPG2, BCL6B, SLC31A1, EGR1, GLG1, SLFN12, MPHOSPH8, CRYGS, ARHGEF39, PGBD5, DLGAP5, RRP12, LRRC20, RASA2, CAD, SLC25A37, ERG28, CHAF1A, LATS2, ZNF3, PAM, N4BP2L2, HAUS3, CHTOP, PEA15, CIBAR1, NOL10, OLFM3, MTRR, MAP3K9, RPL26L1, DENND2B, RBFOX3, KPNA2, RAB11FIP2, ZIK1, MTG2, NDRG4, ROR1, ABCD4, THRAP3, SLC4A1AP, UBFD1, LAMC2, NBPF8, CHI3L1, TRIB3, ELP6, COL4A1, WDR73, SH3BP4, SLC25A29, BSPRY, NAP1L1, GGA2, TBC1D13, NR4A2, PI15, CCN4, FAM234B, AKAP11, FEN1, FADS3, MAPKBP1, KEAP1, TACC3, SHQ1, NFAT5, TUBB2A, CIMIP2A, LPCAT2, MTRF1, RPE, SYNE1, FKBP14, KLHL24, ATP6V1B1, EPB41L2, GALNT6, PRXL2C, NOCT, CDH5, YRDC, RASA4, TAOK1, NAMPT, ENPP1, MET, BMP10, OR2H1, CDON, MYO6, PGM2L1, PTPDC1, TBCCD1, ZBTB40, ASCC3, SLC18A2, SLC6A6, RAD50, CXCL8, SLC39A6, WDR90, FAM131A, ACSL4, NFRKB, PRR23E, OPA3, PUS7L, SRCAP, ESM1, TGFBI, ZNF83, MTR, KLC2, CHML, KANK1, ATP11C, FIGNL1, COL3A1, ADGRF5, IQGAP3, ALDH1B1, PEDS1-UBE2V1, MRFAP1, NSDHL, CDC25A, PSMD7, NAV2, COG2, NLRP11, VKORC1L1, ENC1, SETD5, MAP4K2, EGR3, BBLN, PEX11G, CFAP97, POLR2D, RO60, GTF2IRD1, NKX3-1, LOXL2, MDH1B, CCSER2, SLC7A1, DNAJC7, GAPVD1, NGDN, CYP21A2, ZMAT3, CD93, CHERP, BUB1, APLN, ZNF275, ITSN2, CUL4A, NUP133, TBL1XR1, ANKRD11, EFCC1, HCAR3, DAGLA, SPAG5, COX15, ZDHHC2, MCFD2, CALD1, SLC41A1, FOXM1, TEX10, GTPBP3, SRRT, NOM1, CSNK1A1, NSUN5, RELA, CRIP2, GJA5, CFI, HMGXB4, ADGRG1, AQP9, GALNT11, EIF3B, IRGQ, DDX42, RHOBTB1, CARD9, ZMIZ2, PGBD1, TRMT11, NKRF, SLC35F6, UHRF2, STK25, EMC8, PCNX1, SGCB, PCMT1, PRC1, CCDC85B, ZDHHC9, PDE7A, KLHL20, RIGI, GNAL, CSPP1, HNRNPM, CBX3, CEP295, SACK1A, HSPA12B, YIPF2, CAMKK1, GDF11, NOTCH3, KHDC4, NUDT1, EZH2, SERBP1, POP1, SNRNP200, ZNF721, ARL9, CSE1L, NAPB, GTF2H1, ZNF664, TSLIG3B, ABCF2, HENMT1, BHLHE40, CYB5R5, BNIP2, NKD2, AIDA, DUSP14, NBPF10, DCUN1D2, CCND2, ASF1B, CELSR3, BRPF1, ZNF92, BRD3OS, TCERG1, LSM5, KDM4C, BICD1, CDC27, DKK3, TPR, DIP2B, TUBGCP4, SPTBN2, ZNF692, CSTPP1, PVR, FSCN1, HPF1, CELSR2, ABI2, PPHLN1, EPRS1, FMNL3, KRT15, FAM76B, MOSPD3, RECQL4, ZNF683, FAM111B, FANCL, NACA2, ELK3, TUT7, KLHL35, DEFB106A, GNAO1, SLC11A2, DDX21, AGAP9, CFAP91, NTMT1, TMEM208, PTPN12, LPL, CTPS1, SUGP2, GSPT1, GATA2, PRKD1, WRAP53, ZMYM2, ITGA2, KLRC4, KIF23, EXOC7, SPTLC1, GABRP, S100A8, CDK8, ATG2B, CBFB, HELLS, SETX, STK4, BOD1L1, KIF14, ALS2CL, UBE2I, BFAR, RIMKLB, GSTP1, COL7A1, FADS1, MTRFR, CDCA5, LRRFIP1, LRRC37A3, HSPG2, TIMP1, PALM3, STK36, ADCY3, REV1, RPGR, CCDC22, TNFRSF10B, RAD23A, ADAM9, HILPDA, TRAF1, SEMA3F, ZNFX1, POLQ, RORA, KNTC1, INHBA, EXOSC10, MKLN1, PHF6, IER3, GANAB, QTGAL, QNG1, AK1, PPRC1, CALU, IGFBP5, ATOX1, KIF4A, FGFRL1, NMD3, FCGR3B, TTK, BCL6, PTBP3, TIPE1, SPATS2L, AJUBA, GNPAT, CCNE1, NXN, MDC1, RBM34, SHMT2, DENR, SYK, STAG1, PPP1R13L, COL6A3, SLFN13, AFF4, PLK3, FBN1, MSTO1, ARHGAP29, RABGAP1, YY1AP1, LARP1, AVL9, CEP164, RAB3GAP2, ITGAX, SOCS3, RNF145, WNT16, MT-ND6, LRRC8E, SAC3D1, DOCK6, VRTN, BTNL9, ENG, SUSD1, TAF2, KIZ, SIK3, ZXDC, UTP14A, BGN, NEBL, CYP2D6, SEC14L2, HIVEP3, PDLIM4, PSMB4, PRPF40A, CCDC159, LCN2, SNRPN, KIAA0232, NUP210, MAP4, CEP41, NBPF9, SERP2, INTS1, ASNS, BHLHE22, ZNF276, SBSN, ADAMTS1, USP12, LAMA5, DLG5, ATP13A3, ZNF451, WDR33, RCCD1, DBNDD1, FNBP1, TBL2, TBX3, LAMP2, RAB18, CAVIN1, CCNB1, MED27, XRCC6, RARS1, RPL7A, ALG13, SUZ12, BID, RAD18, SEZ6L2, PATJ, ESAM, CXCL3, MAP4K4, TBCD, GPALPP1, FAM111A, OBI1, LRRC36, IDI2, MBOAT7, ADAMTS9, TMOD2, RND1, RTL10, AVPR1B, ATP2B4, NCAPG, KDELR3, INPP4B, DNAJC27, RBM28, PHF19, VCPKMT, NUP98, SF1, RAPH1, TERB2, CBX8, NRP2, NKTR, NOMO1, WIZ, CEBPZ, TGFBR1, KCNE3, RRM2, CREB1, WFDC10B, LSM7, MPG, AGAP5, FBXO11, IER2, AP2A1, SMR3B, CPSF2, NELFB, DNMT3B, IL1B, DPP7, UBR5, CXCL1, TAF1, GPR75, DEK, KCNQ1, FANCB, ROCK2, TULP3, BACE2, AKT2, HPS5, PTPRK, CDK13, RPL7L1, CBR3, LDLR, S100A6, SERPINE1, ATR, KIRREL1, CCNL2, PAQR4, SUCO, OLFM4, MYL9, CD79B, CIT, PHF20, MMP12, BAZ1A, ADCK5, DIPK2B, SCAMP1, HNRNPU, PSMD13, ADAMTS5, CDC45, GPC4, GUCA1A, ANP32B, DDX23, TPPP, PIWIL4, FDX2, YWHAB, GET4, DPY19L1, RFC1, ZDHHC1, GLS, RAB12, HM13, GJA4, EFHC1, RBPJ, SMG9, KIAA1586, PPM1F, HIF1AN, ITGA7, URI1, SFR1, DAZAP1, SKI, MCAM, KIF5B, MED13L, PAK2, ZBED11, PBDC1, CDCA4, CHRDL2, CRTC3, FAM133B, SNRNP48, THOC2, PCOLCE, KRT6B, PMEPA1, ORC6, KIAA1217, OSGIN2, ZNF200, SSX2IP, FCHO2, FOXO3, FAIM2, MAMSTR, PTP4A3, BAIAP2L1, ICE2, PDE4B, CDH6, SLC7A6, KCNQ4, TALDO1, CCNA2, MPP2, DROSHA, OLFML2B, TRIP13, OR5J2, ASPM, WASHC5, PDCD6, VAT1, NFKBIZ, SH3TC2, LMO7, RPTOR, CAMSAP2, SSRP1, HNRNPDL, PROSER1, ZNF281, ABCA7, SRRM2, BLOC1S6, UBA6, RHOB, SMYD2, COL12A1, MCM5, HECA, C21orf58, CCT3, ODF2, UNKL, TPCN2, GTSE1, POLL, MTRF1L, ZNF189, COL10A1, TMEM252, NACA, RPA3, MTA1, CAB39L, CAMLG, TM4SF18, MAFG, MAGED1, SP6, BATF3, VCP, NCALD, NFYA, LAMB2, TXNRD3, PRRX1, MINDY2, CPD, CBL, HECTD4, SRPX2, NAA16, INTS6, RHBDF1, DUOX2, MALSU1, EDRF1, ACVR1, GPR107, CCNC, VPS53, PDIA4, IFT56, SOX4, NAXD, IFITM1, SPARC, ESPL1, F2R, PIGO, MARCHF6, SLC35H1, PPP2R3B, DDIT4, SOX18, MGAT5, AOPEP, RRM1, RNF187, TTC21B, SGO2, ATP11A, F12, PREB, TRIM27, RHOT1, COL4A2, ZNF765, DEGS1, IQCH, OSR2, GID8, TMEM201, ARMC8, PGM2, LPCAT3, TEX13B, RBM33, CAPN13, C1orf216, MBTPS2, SORD, DDB2, MRPL57, TGDS, TMEM231, POLD3, UPF3A, TMEM158, NSMCE1, GTF2H3, SLC2A8, NFATC2IP, CAPRIN1, NAP1L4, YARS1, DNM3, MIS18A, TCF19, CDC14B, TACC2, GJA10, ACTA2, C5orf34, PODXL, LIG1, LRP2BP, HOOK3, ASIC1, ATAD3A, S100A13, HDLBP, STAT5B, CCND1, SLC35A2, APOLD1, HSP90B1, FNBP4, CDK5RAP2, PLXNB1, DSTYK, DNAAF5, ZNF7, RHOJ, SQLE, STAG2, SMC4, GOLGA8A, RBM17, ARPC1B, COL1A2, CSGALNACT2, ZC3H12A, WASHC4, ARHGAP24, ITGA5, IL13RA2, SP140L, TPM2, GPATCH4, AEBP1, NRIP2, HOMER1, ARSI, SULT1C2, CCDC152, PCBP2, C4BPB, PLOD3, HMMR, PI3, ELF1, VIP, MBD4, RLIM, PROK1, IPO9, ULBP2, TEAD1, AMMECR1, AHDC1, SFMBT1, PFKFB3, GART, TLCD3A, TMEM234, SGCD, C1orf198, NUDT15, CAV1, INTS7, TCEA1, HKDC1, NCAPG2, LMLN, MMS19, LRRC73, ICA1, SLC5A1, KPNA1, SLC38A10, PKP4, CDCA2, POLR1B, ANGPT2, FARP1, KIF2C, RSRC1, COL18A1, GLYATL1, ZBED8L, LPGAT1, THSD1, TNFRSF6B, TSPAN5, ABHD2, BAG5, PAIP1, GNL3L, NT5DC3, TAF1D, RBM26, CXCR2, TCF7, NDC80, SLC23A2, FOXP3, CAMK1, LCLAT1, ALDH3B1, ANLN, PCYT1B, DYSF, MEN1, SPIN3, CGREF1, MTMR1, FAM24B, PDLIM5, TNFSF15, SLC2A3, USP35, BCL2A1, ARHGEF40, DTYMK

Column: OTT-6-447-S4.xml.xls-t-test_p-value_threshold_0_05-Unnamed_54
Caption: Health. The fold changes of genes that were upregulated in cancer are also reported (**Supplementary Table 4**)  The fold change of genes that were upregulated in cancer
Genes (577): CHN2, PDHA2, FZD9, SOCS1, GAS2, MAF, TSSK2, NCALD, KDM6A, ANP32D, ADRB3, ANKRD36B, TNR, PLK3, ZSCAN32, IL6R, ATF6B, CIDEB, MED20, BEGAIN, LEPR, PRB1, SERPINB10, GDF5, SYT1, SDS, CYP2E1, CFHR1, RAB31, FOXH1, FCN2, ATG13, ME1, PIEZO2, PDGFB, PTX3, B4GALT5, IDH3G, EPHB2, SEC61A2, FSCN1, CYP1B1, MORC2, MAGEC2, NME8, APOBEC2, THAP7, PHF20L1, RNF141, BCL11B, APBB2, TBPL1, GPATCH1, H4C4, GP1BB, UGT1A7, TOX4, CALML3, CALU, FGD1, PIK3C3, SHOX, ELOVL1, SCRG1, SLCO1A2, CNNM4, IGSF9B, SLC7A9, CHRNE, LRRC37A, TEX13B, F3, MBD3, ADAM17, BRCA1, HAUS4, ZCCHC14, TRPM4, OR12D3, UBE2D4, IL9R, GCGR, VWF, AFF2, NFIB, UBE3A, MLXIP, C1S, TLR5, ADIPOQ, ACSL3, IHH, TULP3, RTEL1, FSTL3, IGL, CBR4, GJB1, KRT37, IDS, CFAP410, NRF1, GPR135, AQP7, PNPLA2, SUPT20H, TARDBP, KLK8, PRSS50, MINDY3, PTPRN2, DLX2, SLCO2A1, SLC38A7, STMN1, ELOB, BMP2K, NPFF, KMO, SSX2B, SDC3, ALDH3A2, SLC35D1, LRRC37A2, MPL, LRP12, NARF, SSX2, PRRG4, SEMA5A, SMG7, RIMBP2, TPSAB1, ARL14, APOH, HKDC1, FANCL, YIPF6, INTS15, SCEL, LGALS3, KLF1, MED14, SNUPN, ACTN2, PRDX2, B4GALT7, ESR1, RAP1GDS1, CDH20, GLP1R, LRRC37A3, PDE4DIP, ISG20L2, HOXB5, PCDH11X, BCO1, SEC14L2, GRM3, TSKU, BAZ2A, BMPR1B, BRD9, MPP3, UGT1A1, RAB3GAP2, GFOD2, TCF7L1, RNF5, SNRNP70, SELPLG, SLC2A4RG, NF1, PGK2, AK4, ADGRL1, GCDH, L3MBTL1, PDK3, RBM19, TGM4, SEPTIN5, ZNF318, TFPI2, FCAR, ADCY2, FBXO38, CDC14B, IFT25, ARL17A, STK25, INTS3, UBXN1, INHBC, GAGE12F, ELF2, AUNIP, NCOA2, GOLGA8B, TBC1D3, RET, ZNF195, ZKSCAN5, ST6GAL1, NPR2, ACACA, TRADD, C17orf75, ADH1C, KCNN3, MINDY2, ITSN1, NUP210, CADM3, KDELR3, PRKAG1, GAGE7, UGT1A5, ECPAS, MAL, PSMD9, WNT10B, KCNN1, U2SURP, NPAS1, SMPD1, ANGPT4, TPSB2, CLCN4, KCND2, BARX1, TBL1X, SPRYD7, SORD, ITSN2, FAM50B, MRPL13, PLK4, NOP2, ZNF467, EZR, GJB3, PARM1, RANGAP1, GAGE5, PCOLCE2, PSMD3, REEP1, PTP4A3, TBC1D3C, UBAP2, FAXDC2, PDE8A, FOXE1, DSP, CHRNA4, GLS2, VN1R1, ADGRA2, BOP1, SLC67A2, SSRP1, JMJD7, TPSD1, ACTB, OMP, CDHR2, SLC4A4, SSX2IP, FOXN3, TSNAX, IKZF1, ACAD8, HABP2, OVOL3, HPS1, FOSL1, PKM, RAP2B, CD79B, POU5F1B, SNAPC3, VPS13A, C1QL1, FKBP4, BTN3A3, YTHDC2, GAP43, GAGE12G, GNA11, CTSA, GINS3, TNXB, CYLC1, PPP2R2D, FAAP24, TMEM45A, COL5A3, LCMT1, SAMD4B, DNASE2, ABCB11, PDLIM1, ANP32A, KRT12, EVPL, POLR2B, GSTM5, ERO1B, UGT8, RPL13, CFLAR, KLRG1, ARFGAP1, SH3D19, COL4A3, SLIT1, SCGB1A1, MARCKS, PKN2, PODXL2, TMEM183A, CRH, ATP7A, GAGE12J, DNMT1, PDXK, SMAD5, PPIAL4A, SLC7A6, GGT1, THBS1, SLC35A2, RERGL, ABCD1, MED8, ODF1, MMP19, UGT1A8, IL2RA, PLEK2, CIITA, ITPA, CSF3, CXCL8, OLFM1, TWF2, GPRC5D, SLC41A3, PSME3, GOLGA8A, GRK1, AIM2, UBE3B, RNF32, KCNK5, SFRP4, TBC1D3H, MTHFR, CFH, CACNB3, ABCD2, FUZ, VPS53, NENF, ZNF500, WWC1, MAP3K11, SEMA4G, EHD2, PNPLA4, TRPS1, RHBDD3, SENP7, SPATA6, OCRL, ACHE, HMBS, STK11, HLA-DRB4, MEN1, FOXG1, SEMA7A, LBP, KCNMA1, TCP1, NCKIPSD, SLC22A5, ZBTB7A, TBC1D3F, TRIM2, ANTXR1, HSPA1A, UGT1A4, GTF2H4, RBM10, CLCA2, MMP11, APBA3, PSG4, GULP1, UGT1A10, ANAPC2, PCNX1, TNIK, ADGRB1, DSC2, TSPAN6, B4GALT1, GSTM3, AVPI1, NDUFB7, PTGER3, RPL5, PRSS21, CACNA1D, PVR, EPAS1, ALDH8A1, PPM1E, GPLD1, RECK, KDM2A, GABRE, GAGE4, TBC1D2B, MCTP2, EPO, VCX2, ADAMTS13, GNS, DEFB4A, RHO, HOXD13, ZNF443, NTRK2, PDE1C, AAMDC, ACOX3, SERPINB8, BCL2L2, FAM163A, BACH2, PRL, EML2, BLM, HHIPL2, PFKFB2, NEBL, WDFY3, CNPY4, LPAR1, SASH1, PRDM2, VCAN, RBBP4, PITRM1, CA1, HSPA12A, GAGE6, PRLR, TPMT, UGT1A3, GRHL2, AKAP13, MRPS18B, RANBP2, THBS3, TRD, SCARB1, RTN1, TMEM63A, MAP1A, MAP4K4, HES2, UGT1A9, DEDD, TEKT2, SUGP2, ZNF7, ZBTB32, HCFC2, PSD3, MPPE1, OTUB1, AGFG1, LAMA4, CIB2, IL13RA1, MAST2, CREB1, HACL2, PARVA, SLC15A2, EIF4G2, CADM1, TNPO2, BRD2, TAF6L, HNRNPA3, CHKA, SLC25A11, NSG1, PCSK2, RUNX1, GNAI2, SIN3B, NNMT, C2CD2L, DCLK1, PIP5K1B, PLXND1, CEACAM3, PCDH11Y, P2RY10, PPP2R3B, MAD1L1, WSCD2, PLCXD1, GP5, STAB1, HSPA1B, LOXL1, ADAM22, PLA2G6, CYB5A, MC2R, IL16, C11orf24, NPAP1, METAP1, TUSC2, FUT6, KLK10, ITGAM, NAV2, MZF1, EPHA3, TAC3, EVI5, GAL, ACAN, QSOX1, ITGA7, DISC1, CCNT2, KRT17, MYOC, PRKD2, LOXL3, KCNN4, EZH1, TNFRSF10B, UGT1A6, UMPS, RPS6KA6, KLHL22, NUPR1, EPB41L1, PTCRA, CELSR3, SSX3, GAGE12I, PINK1, SULT4A1, SMUG1, ITPR2, SEC14L5, MT1X, BBS4, ATP6V0A2, MAML1, MAP4K5, GAGE1, ATP7B, KCNA6, GET3
